Paper: PMC4610856
Source: Rummagene, which extracts columns of genes from supplementary tables. Genes are given as human symbols even where the study used another organism, and not in the table's order.

Column: v1.xml-Table_II-Symbol
Genes (28): TBX21 GFI1 ZEB1 ADA MAP3K14 TEC CCL5 GZMB PRKCD BMI1 ZNF683 PRKCA IL4R LYN HMGB3 CR1 PDK1 ZC3H8 DLG1 NR3C2 MALT1 IL13RA1 PBX3 SWAP70 NFATC1 KMT2E FCER1G TCF7L2
